Paper: PMC12341373
Source: Rummagene, which extracts columns of genes from supplementary tables. Genes are given as human symbols even where the study used another organism, and not in the table's order.

Column: iai.00177-25.nxml-TABLE_1-Unnamed_0
Genes (5): IL10, IL17A, IL2, IL4, TNF

Column: iai.00177-25-s0001.pdf-1-Antibody
Genes (11): CD163, CD27, CD4, CD8A, IL10, IL17A, IL2, IL4, LAMP1, MRC1, TNF
